Paper: PMC8309129
Source: Rummagene, which extracts columns of genes from supplementary tables. Genes are given as human symbols even where the study used another organism, and not in the table's order.

Column: pharmaceutics-13-01061.nxml--Formulation
Caption: NC with regular size distribution and no TMX precipitation. Characterization data is shown in **Table 1**  Effect of different formulation variables on the hydrodynamic diameter and polydispersity index of tamoxifen-loaded nanocapsulesF1F2F3F4F5F6F7F8F9F10F11F12
Genes (10): F2 F8 F10 F11 F7 F9 F3 ATP5PF F12 F5
